Source: Rummagene, which extracts columns of genes from supplementary tables. Genes are given as human symbols even where the study used another organism, and not in the table's order.

Genes (801): A3GALT2, AARS1, ABHD12B, ACD, ACER2, ACTL9, ADAMTS10, ADAMTSL1, ADGRB2, ADGRD2, AGRP, AGTPBP1, AK1, AK2, AMPH, ANGPTL2, ANGPTL4, ANGPTL6, ANKRD63, ANLN, AOAH, AP1G1, APOBEC2, APOBEC4, AR, ARF6, ARPC5, ARPC5L, ARR3, ARSK, ASB6, ASPN, ATG4D, ATL1, ATP5IF1, ATP6V0D1, ATXN1L, AUH, AUTS2, AWAT1, AWAT2, B3GNT9, BAHD1, BBLN, BBS9, BCAP29, BDH2, BEAN1, BICD2, BMF, BMPER, BNC2, BSDC1, BTBD9, BUB1B, BYSL, C16orf86, C1orf21, C5, C6orf132, C9orf153, C9orf50, C9orf78, CA7, CACNA1E, CALB2, CALN1, CARD19, CARMIL2, CAST, CBFB, CBLL1, CCDC171, CCDC28B, CCDC32, CCDC9B, CCL25, CCND3, CD209, CD320, CDC37, CDH1, CDH16, CDH3, CDH5, CDK20, CDK9, CDKL1, CDKN2A, CDKN2B, CDX4, CENPE, CENPP, CENPT, CERCAM, CERS4, CES2, CES3, CES4A, CFAP157, CHD1, CHIC1, CHST14, CHST4, CHTF8, CIAO2B, CISD2, CITED1, CIZ1, CKLF, CKLF-CMTM1, CKS2, CLEC18A, CLEC18B, CLEC18C, CLEC4G, CLEC4M, CMTM1, CMTM2, CMTM3, CMTM4, CMTR2, CNTLN, CNTRL, COG4, COG8, COL16A1, COL5A3, COLGALT2, COQ4, CRAT, CRB2, CTCF, CTRL, CTSL, CTXN1, CXCR3, CXorf65, CYB5B, DAAM2, DAB2IP, DAPK1, DCDC2B, DDX19A, DDX19B, DDX28, DENND1A, DENND4C, DGAT2L6, DHODH, DHX38, DHX9, DIRAS2, DISP2, DLD, DLG3, DMAC2L, DMRTA1, DMRTC1, DMRTC1B, DNAAF2, DNAH8, DNAJB9, DNM1, DNMT1, DOLK, DOLPP1, DORIP1, DPEP2, DPEP3, DPM2, DPY19L1, DUS2, DUS4L, DYNC1LI2, DYNC2I2, E2F4, ECM2, EDA, EDA2R, EDC4, EDEM3, EEIG1, EEPD1, EFNB1, EIF2AK4, EIF3G, EIF3I, ELAVL1, ELL2, ELMO1, ELMO3, ENDOG, ENG, ENKD1, EPB41, EPDR1, ERAP1, ERAP2, ERCC6L, ERVV-1, ERVV-2, ESRP2, EVI5L, EXOC3L1, EXOSC6, FA2H, FABP3, FAM120A, FAM120AOS, FAM167B, FAM174A, FAM229A, FAM81B, FANCM, FBN3, FBXL12, FBXL8, FCER2, FCSK, FDX2, FGD3, FHOD1, FKBP3, FNDC5, FOCAD, FOXO4, FOXP4, FPGS, FRMD6, FRS3, FSIP1, GADD45G, GALNT17, GAPVD1, GARNL3, GAS1, GCNA, GDPD2, GFOD2, GJB1, GLE1, GLG1, GLO1, GLP1R, GLRX, GLUL, GMEB1, GNG2, GOLGA1, GOLGA2, GOLM1, GPR141, GPR150, GPR176, GPR21, GPR22, GSN, GUCA1A, GUCA1B, HACD4, HAS3, HAUS6, HCRTR1, HDAC1, HDAC8, HEPH, HERPUD2, HMCN1, HMGB4, HNRNPM, HP, HPCA, HPR, HSD11B2, HSF4, HSPA5, HYDIN, IARS1, ICAM1, ICAM3, ICAM4, ICAM5, IER5, IER5L, IFNA1, IFNA10, IFNA13, IFNA14, IFNA16, IFNA17, IFNA2, IFNA21, IFNA4, IFNA5, IFNA6, IFNA7, IFNA8, IFNB1, IFNE, IFNW1, IGBP1, IL2RG, IL34, IPPK, IQCC, ISCA1, IST1, ITGB1BP2, IVD, IVNS1ABP, KANK3, KCNK16, KCNK17, KCNK5, KCTD19, KEAP1, KHDRBS1, KIAA1614, KIF4A, KIF6, KLHDC1, KLHDC2, KLHL28, KLHL9, KNL1, KNSTRN, KPNA6, KYAT1, L2HGDH, LAMB1, LAMB4, LAMC1, LAMC2, LAPTM5, LAS1L, LCAT, LCK, LCN2, LHX2, LHX6, LIX1, LMX1B, LNPEP, LRFN2, LRR1, LRRC36, LRRC8A, LRRC8E, LRSAM1, MANBA, MAP2K7, MAP4K5, MAPKAP1, MARCHF2, MARCKSL1, MARVELD3, MATCAP1, MATCAP2, MATN1, MBD3L1, MCEMP1, MDFI, MDGA2, MECR, MED12, MED18, MED20, MGAT2, MIGA2, MIS18BP1, MLKL, MLLT3, MOCS1, MORN5, MR1, MRPL28, MRPL4, MRPS10, MRRF, MSN, MTAP, MTSS2, MUC16, MVB12B, MYO1F, NAA35, NAE1, NAIF1, NALF2, NAP1L2, NCF2, NCR2, NDUFA7, NDUFA8, NEK6, NEMF, NFAT5, NFATC3, NFIL3, NFKB1, NFYA, NHSL2, NHSL3, NIBAN1, NIBAN2, NID2, NIN, NINJ1, NIP7, NKAIN1, NLGN3, NME8, NMNAT2, NOB1, NOL3, NOL8, NONO, NPIPB15, NPL, NPSR1, NQO1, NR5A1, NR6A1, NRCAM, NRN1L, NSUN5, NTMT1, NUP188, NUTF2, NXNL2, OARD1, ODF2, ODR4, OGN, OGT, OLFM2, OLFML2A, OMD, OPHN1, OPRD1, OR1B1, OR1J1, OR1J2, OR1J4, OR1K1, OR1L1, OR1L3, OR1L4, OR1L6, OR1L8, OR1M1, OR1N1, OR1N2, OR1Q1, OR2Z1, OR5C1, OR7D2, OR7D4, OR7E24, OR7G1, OR7G2, OR7G3, OTUD6A, P2RY11, P2RY4, PABPC1L2A, PABPC1L2B, PAK6, PARD6A, PBX3, PCP2, PCSK1, PDC, PDCL, PDE4A, PDF, PDP2, PDPR, PDZD11, PEF1, PET100, PGAP6, PGC, PHACTR4, PHAF1, PHC2, PHF2, PHGR1, PHKA1, PHLPP2, PHYHD1, PIN1, PIN4, PIP5KL1, PJA1, PKN3, PLA2G15, PLA2G4A, PLCB2, PLEKHG4, PLIN2, PMFBP1, PNPLA8, POLE2, POM121, PPAN, PPAN-P2RY11, PPP6C, PRAM1, PRG4, PRICKLE4, PRMT7, PRPF39, PRRX2, PSIP1, PSKH1, PSMB10, PSMB7, PSMD7, PTGES, PTGES2, PTGS1, PTGS2, PTP4A2, PTPA, PTPRU, PTRH1, PUM1, PYGL, RAB11B, RAB14, RAB41, RAB42, RABEPK, RABGAP1, RAD51, RALGPS1, RANBP10, RASGRP1, RAVER1, RBBP4, RBM18, RC3H2, RCC1, RDH8, RETN, RFESD, RFWD3, RGL1, RGMB, RGS16, RGS8, RGSL1, RHOBTB3, RIOK2, RIPOR1, RNASEL, RNF19B, RNF2, ROR2, RP9, RPL10L, RPL12, RPL35, RPL36AL, RPS28, RPS29, RPS4X, RPS6, RPUSD2, RRAD, RRAGA, RTL5, RTRAF, S100PBP, S1PR2, S1PR3, S1PR5, SAV1, SAXO1, SAYSD1, SBDS, SCAI, SDC3, SECISBP2, SEMA4D, SEPTIN7, SERINC2, SESN2, SET, SF3B3, SFRP4, SH2D3C, SH3GL2, SH3GLB2, SHC3, SHCBP1L, SHFL, SKIC3, SLC12A4, SLC24A2, SLC25A25, SLC26A3, SLC26A4, SLC27A4, SLC2A8, SLC39A8, SLC7A3, SLC7A6, SLC7A6OS, SLC9A5, SLC9B1, SLC9B2, SMG7, SMPD3, SNAPC2, SNAPC3, SNRNP40, SNTB2, SNX12, SOS2, SPATA31E1, SPATA9, SPIN1, SPOCD1, SPOUT1, SPRED1, SPTAN1, SPTLC1, SRP14, SRSF4, ST3GAL2, ST6GALNAC4, ST6GALNAC6, ST8SIA4, STARD3NL, STARD8, STOM, STRBP, STX6, STXBP1, STXBP2, SUSD3, SWI5, SWT1, SYK, SYNC, TACR3, TAF1, TAF12, TAF8, TANGO6, TAT, TBC1D13, TBX20, TEDDM1, TERB1, TERF2, TEX11, TFEB, TGFBR3L, THAP11, THAP5, THBS1, TIMM44, TINAGL1, TK2, TMCO5A, TMED6, TMEM200B, TMEM208, TMEM234, TMEM39B, TMEM54, TMX1, TOGARAM1, TOMM6, TOR1A, TOR1B, TOR2A, TPPP3, TPR, TRADD, TRAPPC5, TREM1, TREM2, TREML1, TREML2, TREML4, TRIM50, TRIM62, TRIM74, TRIM9, TRMT1L, TRNAU1AP, TRUB2, TSEN15, TSLIG1, TSLIG3B, TSNAXIP1, TSPO2, TSSK3, TTC16, TTLL11, TUT7, TXLNA, TXNL4B, TYK2, TYW1, UBE2D3, UBL5, UNC5CL, URM1, USP20, USP49, UTP4, VAC14, VCPKMT, VN1R2, VN1R4, VPS4A, VSIG4, WDR38, WNK2, WWP2, XAB2, YARS1, YIPF6, YTHDF2, ZBTB26, ZBTB34, ZBTB43, ZBTB6, ZBTB8A, ZBTB8B, ZC3H12B, ZCCHC17, ZDHHC1, ZDHHC12, ZER1, ZFAND3, ZFHX3, ZFP90, ZGLP1, ZMYM3, ZNF100, ZNF121, ZNF160, ZNF177, ZNF19, ZNF23, ZNF253, ZNF266, ZNF28, ZNF317, ZNF320, ZNF347, ZNF362, ZNF414, ZNF415, ZNF426, ZNF429, ZNF430, ZNF431, ZNF468, ZNF484, ZNF486, ZNF493, ZNF525, ZNF558, ZNF559, ZNF559-ZNF177, ZNF560, ZNF561, ZNF562, ZNF600, ZNF611, ZNF626, ZNF648, ZNF66, ZNF665, ZNF677, ZNF682, ZNF699, ZNF701, ZNF708, ZNF714, ZNF737, ZNF738, ZNF765, ZNF79, ZNF816, ZNF821, ZNF83, ZNF845, ZNF846, ZNF85, ZNF90, ZNF93, ZSCAN20
Column: 41419_2022_4627_MOESM8_ESM.xlsx-S-table8-down_FaDu_DDP_vs_FaDu-gene_name
Caption: devised to yield products across junctions of 4 detected circular DNA structures (Supplementary Table **11**)  Supplementary Table 1-11

Genes (24): CFAP74, CYB5R1, DKK1, IFIH1, MAST2, MOB3C, PER3, PHF13, PLCH2, PTPDC1, RAB3B, S1PR3, SGMS1, SLC35E2B, SLC71A2, TMEM52, TNFRSF9, TSPAN1, TTC39A, UBE2T, WRAP73, ZNF169, ZNF43, ZNF714
Column: 41419_2022_4627_MOESM8_ESM.xlsx-S-table9-up-Gene_expression
Caption: devised to yield products across junctions of 4 detected circular DNA structures (Supplementary Table **11**)  Supplementary Table 1-11

Genes (11): AUTS2, BNC2, C6orf132, HSD11B2, LCN2, RPL36AL, SDC3, SRP14, TGFBR3L, ZNF160, ZNF362
Column: 41419_2022_4627_MOESM8_ESM.xlsx-S-table9-down-Gene_expression; 41419_2022_4627_MOESM8_ESM.xlsx-S-table9-down-Unnamed_9
Caption: devised to yield products across junctions of 4 detected circular DNA structures (Supplementary Table **11**)  Supplementary Table 1-11

Genes (5): DKK1, RAB3B, SLC35E2B, ZNF169, ZNF43
Column: 41419_2022_4627_MOESM8_ESM.xlsx-S-table10-Gene_expression; 41419_2022_4627_MOESM8_ESM.xlsx-S-table10-eccDNA_expression
Caption: devised to yield products across junctions of 4 detected circular DNA structures (Supplementary Table **11**)  Supplementary Table 1-11

Paper: PMC8863882 (part 3 of 3)
